Source: Rummagene, which extracts columns of genes from supplementary tables. Genes are given as human symbols even where the study used another organism, and not in the table's order.

Genes (657): ABCB8, ABCC2, ABL1, ACADSB, ACOT8, ACOX2, ACP2, ACSBG2, ACSF3, ADAM17, ADAM19, ADAM8, ADAMTS20, ADD1, ADGRG2, ADORA2A, ADPGK, AFF3, AGRN, AHI1, AK9, AKAP11, AKAP8, ALPK2, AMACR, AMER1, ANKEF1, ANKRD10, ANKRD12, APBB1, APLF, APOB, ARHGAP20, ARHGAP36, ARHGDIG, ARHGEF19, ARHGEF2, ARMC9, ASAH1, ASPA, ASXL1, ATAD5, ATM, ATOSA, ATP7B, ATPAF2, AXL, B3GALNT2, B4GALT5, BCAR1, BCO1, BCO2, BDKRB2, BDP1, BKGD, BLM, BLTP2, BMP5, BOC, BPI, BRD10, BST1, BTG4, C16orf86, C1QL1, C3orf52, C4BPA, C4orf50, C5orf22, C5orf34, C7, C8orf74, CA4, CACNA1G, CALCR, CAMK1G, CAST, CATSPER3, CATSPERD, CBR4, CC2D1A, CCDC14, CCDC174, CCDC178, CCDC191, CCDC71, CCDC73, CCDC88C, CCL1, CD163, CD3D, CD48, CD6, CD74, CD83, CD9, CDH1, CDH3, CENPN, CENPP, CENPU, CEP104, CEP128, CEP20, CEP350, CEP85, CERS3, CERS4, CERS5, CFAP126, CFAP263, CFAP43, CHDH, CIT, CLCA1, CLDN14, CLEC4F, CLK4, CLNK, CLSTN1, CLSTN2, CMBL, CNGB1, CNNM4, CNOT10, CNOT11, CNTNAP4, COL17A1, COL3A1, COL4A2, COL4A5, COL4A6, COMP, COQ8A, CORO1B, CP, CPTP, CREB3L4, CRISPLD1, CRISPLD2, CRTC3, CRYBG1, CSF3R, CTNS, CTSW, CUBN, CUX2, CWF19L2, CYGB, CYP17A1, CYP7A1, DARS2, DBT, DCHS2, DDX10, DDX24, DENND1C, DENND4C, DENND5B, DEPDC1, DGKB, DMBT1, DNAAF5, DRC11, DRGX, DSC2, DSG3, DYNC2I1, DYSF, E2F4, E2F8, EFHB, EFNA1, ELL3, ELMOD3, ELOVL7, ENDOU, ENPP3, EP300, EPG5, ERI2, ERMARD, ERN2, ESCO1, ESF1, ESPL1, ESYT1, ETS2, EVPL, EXO1, EXOC1, EXOC2, F8, F9, FAAH, FAM151A, FAM20C, FASN, FAT4, FBF1, FBP1, FBXO34, FBXO43, FBXO48, FBXO6, FCSK, FGA, FGD3, FGD4, FGD6, FHIP1A, FHIP2B, FIRRM, FKBP15, FNDC1, FNDC3A, FNIP1, FOSL2, FREM1, FRMPD4, FUS, FUT8, GABBR1, GABRA4, GAK, GAL, GANC, GAS2L2, GAS6, GATB, GCC2, GCM2, GDF2, GDPD3, GGNBP2, GK5, GLB1, GLE1, GLI1, GLI2, GLI3, GLP2R, GOLGA3, GOLGB1, GPATCH2L, GPATCH8, GPD1, GPR142, GPR152, GPR156, GPRASP2, GRHL2, GRN, GSTZ1, GTF2IRD1, GTF3C3, GUCY2C, HADHA, HAO2, HAUS3, HEATR3, HECW1, HESX1, HMGCL, HR, HSD17B13, HSD17B2, HSDL2, HTR1A, HTT, HYLS1, ICAM2, ICAM5, ICE1, IDO2, IGF2R, IGSF23, IGSF8, IKBKE, IL17RD, IL20RB, IL33R, IL4, ILDR1, IMMP2L, IMPG2, INHBC, IRF1, ITGAE, ITPKC, ITPRIPL1, ITSN2, IZUMO1, JHY, JMJD1C, KCNQ3, KCTD19, KIAA0319L, KIAA1210, KIF13A, KIF19, KLHDC4, KRT84, LAMA3, LAMC3, LAT2, LBP, LBR, LCT, LGALS3BP, LIFR, LIG1, LIG3, LIPK, LMO7, LMTK2, LMX1A, LPIN3, LRBA, LRRC25, LRRC3C, LRRC40, LRRC56, LRRC66, LRRK1, LRSAM1, LSG1, LSS, LTBP1, LTF, LUZP1, LVRN, LYAR, LYSMD2, MADD, MAK, MANSC4, MAP1A, MARCHF10, MARCO, MARS2, MAST4, MATK, MED14, MEGF6, MELK, MEP1A, METTL4, MICAL1, MIDEAS, MIIP, MIOX, MKI67, MLH1, MLH3, MLXIP, MMAB, MMP13, MOCOS, MPO, MRGPRF, MRO, MRPL15, MRPL27, MRPL32, MRPL35, MRPL58, MS4A2, MSRA, MSTN, MTCL1, MTMR3, MTMR4, MTTP, MVK, MYBBP1A, MYO18B, MYOC, NAA16, NCF1, NDUFAF2, NGLY1, NLRP3, NMI, NMUR1, NOC4L, NOD2, NOP10, NOP14, NOS2, NOTCH3, NOTCH4, NOXRED1, NPAT, NPC2, NRDE2, NRIP1, NSD1, NSMAF, NSUN6, NTN5, NUDT17, NUP210L, OIT3, OPN4, OSCP1, OXTR, P2RX1, P2RX7, P2RY14, PACSIN1, PADI1, PADI2, PARP14, PARP9, PCSK7, PDE1C, PDE3B, PGBD5, PGC, PHIP, PHLDB2, PHOSPHO1, PIDD1, PIEZO2, PIMREG, PITPNM1, PKD1, PKHD1, PLA2G4F, PLAC8, PLAU, PLB1, PLBD2, PLEKHH1, PLEKHS1, PLIN4, PLOD3, PLTP, PLVAP, PLXNB2, PM20D1, PMEL, PML, POLK, POLN, PPARGC1B, PPP1R13B, PPP1R35, PPP1R3A, PRAG1, PRAM1, PRC1, PRCP, PRR14L, PRSS38, PSMB4, PTGR1, PTPDC1, PYROXD2, R3HCC1, RAB11FIP3, RAB19, RACGAP1, RADX, RAG1, RANBP2, RASEF, RBBP8NL, RDH11, RDH5, RESF1, RETSAT, REV1, RIN3, RIPOR3, RMND1, RNASEL, RNF180, RNF182, RNF215, RNF6, RORC, ROS1, RPA3, RPAP3, RPL18A, RPUSD2, RRBP1, RSPH4A, RTTN, RUSC2, RWDD2B, RYR1, SACK1C, SAMD3, SAMHD1, SAP25, SASS6, SAV1, SBSN, SCAF11, SCEL, SCN11A, SCNN1B, SDHA, SDHC, SDR16C5, SEBOX, SEC16A, SEL1L2, SEL1L3, SERPING1, SETD2, SETX, SEZ6L, SFI1, SH3D19, SHANK2, SHOC1, SHROOM4, SI, SIPA1, SLA2, SLAMF7, SLC13A2, SLC14A2, SLC15A1, SLC1A1, SLC23A3, SLC24A4, SLC26A9, SLC27A2, SLC27A3, SLC27A6, SLC28A1, SLC2A6, SLC3A1, SLC4A1, SLC5A10, SLC5A12, SLC75A1, SLCO1C1, SMARCAL1, SMPD2, SNX8, SOHLH1, SORL1, SOX30, SPAG5, SPARCL1, SPTA1, SPTB, SPTBN2, SPX, SPZ1, SRD5A3, SRPX2, SSC4D, STAB2, STAC, STAMBP, STARD6, STIL, STYK1, SUSD1, SVEP1, SYCP2, SYNJ2, TAC1, TACC3, TBC1D17, TBC1D2, TBXAS1, TCEA2, TDRD6, TECPR2, TEPSIN, TESK2, TEX11, TEX14, TFF2, TFRC, TG, TGFBR3, TGFBRAP1, TGM3, THADA, THEM5, TIAM2, TIMM17A, TIMM22, TM6SF2, TMC5, TMCC3, TMEM161A, TMEM207, TMEM245, TMEM270, TMPRSS11A, TMPRSS15, TMTC2, TNS4, TOPBP1, TP53BP1, TPCN1, TPCN2, TPD52, TRANK1, TRMT61A, TSPOAP1, TTC39A, TUBD1, TUT7, TXLNA, TXNDC11, TXNRD2, UBE3D, UBE4B, UBXN11, UFSP2, UNC5CL, UQCRC1, URB1, UTP15, UTP20, VAX2, VIL1, VPS13C, VPS4B, VTN, VWA5B2, VWF, WDR36, WDR97, WNK1, WNK4, WRN, XYLB, YJU2B, ZBBX, ZBTB37, ZCWPW1, ZFYVE16, ZNF12, ZNF142, ZNF185, ZNF23, ZNF292, ZNF438, ZNF451, ZNF697, ZNF804A, ZNF804B, ZNHIT2, ZNRF3, ZRANB3
Column: mmc10.xlsx-Table_S9-Unnamed_45; mmc10.xlsx-Table_S9-Unnamed_46

Genes (1090): AAGAB, AATF, ABCA12, ABCB8, ABCC2, ABCF3, ABHD12, ABRA, ACADSB, ACAT1, ACBD5, ACD, ACE2, ACOT11, ACOT8, ACRBP, ADAM17, ADAM23, ADAM33, ADAMTS16, ADAMTS18, ADAMTS2, ADAMTSL4, ADAR, ADAT1, ADCY10, ADD2, ADGRD1, ADGRE5, AEN, AFTPH, AGBL5, AGMAT, AGPS, AHI1, AIF1L, AIRE, AK9, AKAP11, AKAP13, AKAP6, AKTIP, ALG6, ALK, ALPK3, AMBP, AMFR, AMOT, ANAPC1, ANGEL1, ANGPTL4, ANKEF1, ANKIB1, ANKLE2, ANKRD22, ANKRD24, ANKRD33B, ANO6, AOAH, AP2A2, AP3D1, APBB1, APEX2, APOB, APOBEC1, APOH, ARG1, ARHGAP27, ARHGAP32, ARHGEF10, ARHGEF10L, ARHGEF28, ARHGEF7, ARID3B, ARID3C, ARMC2, ARMC3, ARSG, ARVCF, ASB14, ASB9, ASRGL1, ATAD5, ATF4, ATG10, ATM, ATP7B, AWAT2, BAALC, BARHL2, BAZ1A, BAZ2B, BCAR3, BCL2L14, BDP1, BEST3, BFSP2, BICRAL, BIN2, BLZF1, BPI, BRF2, BRINP3, BSN, BTBD16, BTNL9, C10orf71, C10orf90, C17orf75, C1QTNF1, C1QTNF6, C1orf141, C1orf185, C2CD3, C4orf33, C5, C6, C6orf58, C6orf89, C7, C8B, C8orf34, C8orf74, C9orf152, CACNA1F, CACNA1I, CACTIN, CALHM2, CALHM6, CAMSAP1, CAP2, CAPN10, CAPN15, CAPRIN2, CARD10, CATSPER4, CAV1, CBLN3, CCBE1, CCDC141, CCDC146, CCDC157, CCDC178, CCDC183, CCDC27, CCDC30, CCDC38, CCDC40, CCDC71, CCDC73, CCDC78, CCDC82, CCDC83, CCDC91, CCK, CCPG1, CCR4, CCR7, CCRL2, CD101, CD163, CD180, CD2, CD2AP, CD44, CD82, CD86, CD93, CDC123, CDC14A, CDC25A, CDC45, CDCA5, CDCP1, CDH10, CDH3, CDK13, CDK5RAP2, CDKL5, CEND1, CENPC, CENPE, CENPK, CENPN, CENPQ, CEP128, CEP250, CEP85, CFAP119, CFAP251, CFAP43, CFAP69, CFP, CHAF1A, CHAF1B, CHCHD2, CHCT1, CHGB, CHST12, CHURC1, CIART, CIC, CIP2A, CKMT2, CLCC1, CLEC1B, CLEC4E, CLEC4F, CLHC1, CLIP1, CMKLR1, CNOT12, CNPY4, CNTNAP4, CNTRL, COG1, COG5, COL12A1, COL13A1, COL14A1, COL17A1, COL1A2, COL22A1, COL25A1, COL4A2, COL4A5, COL6A6, COMTD1, COQ8A, CP, CPA1, CPA5, CPAP, CPD, CPED1, CPS1, CPT1A, CPT1C, CPVL, CPXM1, CRCP, CRISPLD1, CRPPA, CRYBG1, CRYBG2, CSN2, CTC1, CTCFL, CTNS, CTSH, CTSW, CTTN, CTTNBP2NL, CTU2, CX3CR1, CXCL16, CYP17A1, CYP4V2, CYTIP, DAW1, DBF4, DBH, DCBLD2, DCHS1, DCHS2, DCLK3, DCLRE1A, DCLRE1B, DCT, DDIAS, DDX24, DENND1A, DENND1C, DEPDC1, DEPP1, DHTKD1, DHX29, DHX37, DIS3L, DLEC1, DMRTB1, DNAH8, DNAI7, DPH7, DRC9, DSC2, DTX2, DUSP8, DYNC2I2, E2F1, E2F7, E4F1, EARS2, EBPL, EFNA1, EGFR, EHBP1L1, EHF, EIF2B3, EIF4G3, ELAC2, ELAPOR1, ELMOD3, ELP6, ENPP5, ENTREP1, EPB41L2, EPB41L5, EPB42, EPG5, EPGN, ERAP1, ERCC6L, ERGIC2, ERI2, ERP27, ESYT1, ETAA1, EVC, EVC2, EVPL, EXO1, EYA2, F13A1, F5, F9, FAM120B, FAM124A, FAM151A, FAM161A, FAM193A, FAM216B, FAM81B, FANCA, FANCC, FBF1, FBLN5, FBXO38, FBXO47, FBXO5, FBXO6, FCHO1, FGD5, FGD6, FGG, FHL5, FHOD1, FKBP15, FKBP7, FLII, FLT1, FLYWCH1, FMO2, FN3K, FNBP4, FNDC7, FNIP1, FNIP2, FRAS1, FREM1, FREM2, FRMD4A, FRMPD1, FRYL, FSIP1, FTSJ3, FYCO1, G2E3, GABBR1, GABRQ, GADD45G, GAL, GALNT3, GANC, GARNL3, GAS2L3, GAS6, GBGT1, GCC1, GCC2, GCLM, GCM2, GEN1, GFM2, GIGYF2, GINS4, GIT1, GLB1L, GLDN, GLE1, GLTPD2, GMNC, GOLGA5, GOLGB1, GOLM1, GOT1, GPA33, GPAT2, GPATCH11, GPC1, GPNMB, GPR107, GPR149, GPR156, GPR55, GPR84, GPRIN3, GRB7, GSTCD, GTPBP10, GUCY2C, GZMK, H6PD, HDAC4, HEATR3, HEBP2, HECW1, HELB, HENMT1, HEXIM2, HFE, HFM1, HIVEP3, HKDC1, HLCS, HMGXB4, HNMT, HOMER3, HORMAD2, HPS3, HROB, HSDL2, HSPG2, HTATSF1, HTR3B, HUWE1, HVCN1, IARS1, ICAM2, ICE1, IER2, IFNG, IFT57, IGDCC4, IGF2R, IGFALS, IGHMBP2, IGSF6, IHO1, IL17RC, IL17RD, IL18R1, IL33, IL7R, ILK, INHBC, INTU, INVS, IPO4, IRAK1, ITFG1, ITFG2, ITGB7, IYD, JADE1, JADE3, JCAD, JUNB, KANK2, KANK3, KAT2B, KATNIP, KCNA6, KCNE2, KCNMA1, KCNU1, KDM4C, KIAA0319L, KIAA0586, KIAA0753, KIAA1328, KIAA1614, KIAA1671, KIAA1755, KIF17, KIF5A, KIFC2, KIRREL2, KLC4, KLF11, KLHDC9, KMT2C, KNDC1, KRT84, LAD1, LAG3, LAMA1, LAMA2, LAMA3, LAMA4, LAMC3, LARP1B, LARS1, LBP, LCA5, LCT, LDB3, LDLR, LEMD3, LENG8, LEP, LEPR, LIFR, LIPK, LMNA, LMTK2, LRAT, LRBA, LRFN2, LRFN4, LRGUK, LRIF1, LRRC15, LRRC63, LRRC69, LRRCC1, LRRIQ4, LRRK1, LRRK2, LRSAM1, LVRN, LYAR, LYPD3, LYPD4, LYSMD2, LYST, LZTS2, M1AP, MAGI3, MAMDC2, MAN2C1, MANSC4, MAP1A, MAP1B, MAP3K20, MAP3K4, MAP3K5, MAP4K3, MAP7D2, MARCHF10, MAST4, MASTL, MATN4, MBD6, MBOAT1, MCM10, MCM3AP, MCM9, MCOLN3, MDC1, ME2, MEFV, MEI1, MELTF, MEP1A, METTL22, METTL25B, MIA3, MICAL1, MILR1, MIS18BP1, MLH1, MMP8, MORN1, MOV10, MOV10L1, MPHOSPH9, MPND, MRE11, MROH2B, MRPS26, MSANTD1, MST1, MTHFD1, MUC13, MUC15, MVD, MYBPC1, MYBPH, MYL7, MYO10, MYO18B, MYO5C, MYOC, MYOF, NAGPA, NCAPD2, NCAPD3, NCAPG, NCAPH, NCF1, NCKAP5, NCOA4, NDUFA10, NDUFAF2, NDUFB2, NEDD9, NEIL1, NEK2, NEK4, NEO1, NET1, NEU1, NFKBIL1, NID2, NISCH, NKX6-1, NLRC5, NLRP3, NLRP5, NOBOX, NOTCH3, NOTCH4, NOXO1, NPAS3, NPHP4, NR0B2, NR3C1, NRDE2, NSMCE4A, NSUN5, NTF4, NUP133, NUP160, NUP42, NUTM1, OBSL1, OCA2, OGFR, OMA1, ORC2, ORC6, OSBPL2, OTUB2, OTUD4, OTUD7B, OXR1, OXTR, P2RX1, P2RY14, PADI2, PALD1, PAPLN, PAPPA, PAPPA2, PARPBP, PASK, PATL1, PBXIP1, PCCA, PCGF5, PCNX3, PCOLCE, PDCD11, PDCL2, PDCL3, PDE4DIP, PDGFRB, PDGFRL, PDIA5, PDLIM5, PDXDC1, PDZD2, PEMT, PEX1, PFAS, PGCKA1, PHACTR2, PHACTR4, PHLDB3, PHLPP2, PHRF1, PHYHD1, PIGR, PIH1D1, PIK3C2G, PITPNM2, PIWIL2, PKD1, PKHD1, PKHD1L1, PLA2G4F, PLAGL1, PLAU, PLB1, PLBD1, PLCD4, PLCH1, PLD2, PLEKHA5, PLEKHG1, PLEKHG5, PLEKHG6, PLIN4, PLOD2, PMFBP1, POLE, POLN, POLRMT, POP7, PPARA, PPIB, PPIC, PPIG, PPL, PPM1F, PPP1R16A, PPP1R3A, PPP6R2, PRAG1, PRDX4, PREP, PRF1, PRICKLE1, PRMT2IP, PRMT9, PRNP, PROP1, PROS1, PRRG1, PSD3, PSMB8, PTCD2, PTCD3, PTCH2, PTPA, PTPN12, PTPN23, PTPRB, PTPRZ1, PXMP4, QPCTL, RAB3GAP2, RAB42, RADX, RAG1, RANBP3L, RAPGEFL1, RASA1, RASSF5, RB1CC1, RBBP8, RBM15, RBM26, RBM33, RBM48, RCSD1, RECK, RELCH, REV3L, REXO1, REXO4, RFX7, RGS18, RHAG, RHOBTB1, RIF1, RIMBP2, RIMOC1, RINL, RNASE6, RNASEL, RNF111, RNF151, RNF17, RNF25, RNF32, RORC, ROS1, RPA3, RPAP1, RPGRIP1L, RPS6KC1, RPUSD4, RREB1, RRP8, RS1, RTBDN, RTN2, RTN3, RTN4RL2, RTTN, RUBCNL, SACK1B, SACK1G, SAP130, SAP25, SAP30BP, SASS6, SAXO1, SCARB2, SCGB3A2, SCN10A, SCN11A, SCN4A, SCP2, SCYL3, SDC1, SDC2, SDK1, SDR16C5, SEC14L1, SEC16A, SEC31B, SECISBP2, SEMA4B, SEMA6C, SEMA7A, SENP5, SERPINF2, SETD2, SETDB1, SETDB2, SETX, SFMBT2, SFR1, SFTPB, SGSM2, SH3TC1, SHANK2, SHROOM1, SHROOM3, SI, SIAE, SIGLEC15, SIMC1, SIPA1L2, SIRT3, SIT1, SLC15A1, SLC17A1, SLC19A1, SLC22A7, SLC25A21, SLC27A2, SLC27A6, SLC36A1, SLC37A2, SLC39A5, SLC41A2, SLC44A2, SLC46A2, SLC51A, SLC5A1, SLC5A2, SLC5A6, SLC60A1, SLC66A2, SLC68A1, SLC6A19, SLC9A2, SLC9A9, SLC9C1, SLF2, SLIT1, SLX4, SMCO3, SMYD1, SNAPC2, SNAPC4, SNRK, SNTG1, SOAT1, SOX13, SOX30, SPACA1, SPAG5, SPATA25, SPATA2L, SPATC1, SPHKAP, SPINDOC, SPNS3, SPTA1, SPTB, SPZ1, SQSTM1, SRBD1, SRD5A1, SRPRA, SRRT, SSH1, SSPN, STAG3, STAP2, STAU1, STIL, STIM2, STK16, STOX1, STRA8, STX17, SUMF2, SVEP1, SWT1, SYCE1, SYCP1, SYCP2, SYDE1, SYDE2, SYNE4, SYNJ2, SYNJ2BP, SYNPO, SYT14, SYT16, SZT2, TACC3, TASOR, TBC1D30, TBC1D31, TBCD, TBL2, TBX10, TBXAS1, TCAIM, TCTN1, TDRD1, TDRD6, TDRD7, TDRD9, TDRP, TEP1, TERF1, TET2, TEX11, TEX14, TG, TGM3, THAP4, THBS2, THEMIS2, THSD7A, THTPA, TICRR, TIFA, TIMD4, TIMELESS, TIPARP, TLR2, TLR6, TLR7, TM7SF2, TMA16, TMC5, TMEM120A, TMEM132A, TMEM222, TMEM266, TMEM270, TMEM38A, TMEM45B, TMEM72, TMEM81, TMEM94, TMPRSS7, TMTC2, TMTC3, TMTC4, TNFAIP2, TNFAIP3, TNIP2, TNRC6C, TNS4, TOM1L2, TONSL, TOPAZ1, TOPBP1, TOR3A, TP53BP1, TP53INP2, TPCN1, TPMT, TPX2, TRAF5, TRAIP, TRANK1, TRAPPC11, TRIM25, TRIM28, TRIM32, TRPM6, TRPV6, TSHR, TSHZ1, TSPAN1, TSPO, TSPOAP1, TSR3, TTC21B, TTC23, TTC3, TTF2, TTLL7, TULP4, UBAC2, UBE2J2, UBE2T, UFSP2, UMODL1, UMPS, UNC13C, UNC45A, UNC93B1, UPK3A, UQCC1, UQCRC1, UQCRQ, URB1, USHBP1, USP11, USP2, USP35, USP42, USP43, USP44, USP45, USP54, USPL1, UTP20, VCAN, VGF, VIL1, VMA12, VPS39, VPS8, VRK3, VWA7, WDFY4, WDR27, WDR62, WDR7, WDR90, WDR97, WFDC2, WNK2, WNK3, WNK4, WRAP53, XDH, XKR4, XKR9, XPC, XYLT2, ZBBX, ZBTB24, ZBTB49, ZC3H14, ZC3HAV1L, ZFAND4, ZFYVE16, ZFYVE26, ZMAT1, ZNF202, ZNF217, ZNF263, ZNF292, ZNF317, ZNF394, ZNF446, ZNF451, ZNF454, ZNF473, ZNF518A, ZNF526, ZNF541, ZNF592, ZNF593, ZNF598, ZNF638, ZNF691, ZNF692, ZNF76, ZNF786, ZNF804B, ZNHIT6, ZRANB3, ZSCAN20, ZSWIM2, ZSWIM3
Column: mmc10.xlsx-Table_S9-Unnamed_48

Genes (1091): AAGAB, AATF, ABCA12, ABCB8, ABCC2, ABCF3, ABHD12, ABRA, ACADSB, ACAT1, ACBD5, ACD, ACE2, ACOT11, ACOT8, ACRBP, ADAM17, ADAM23, ADAM33, ADAMTS16, ADAMTS18, ADAMTS2, ADAMTSL4, ADAR, ADAT1, ADCY10, ADD2, ADGRD1, ADGRE5, AEN, AFTPH, AGBL5, AGMAT, AGPS, AHI1, AIF1L, AIRE, AK9, AKAP11, AKAP13, AKAP6, AKTIP, ALG6, ALK, ALPK3, AMBP, AMFR, AMOT, ANAPC1, ANGEL1, ANGPTL4, ANKEF1, ANKIB1, ANKLE2, ANKRD22, ANKRD24, ANKRD33B, ANO6, AOAH, AP2A2, AP3D1, APBB1, APEX2, APOB, APOBEC1, APOH, ARG1, ARHGAP27, ARHGAP32, ARHGEF10, ARHGEF10L, ARHGEF28, ARHGEF7, ARID3B, ARID3C, ARMC2, ARMC3, ARSG, ARVCF, ASB14, ASB9, ASRGL1, ATAD5, ATF4, ATG10, ATM, ATP7B, AWAT2, BAALC, BARHL2, BAZ1A, BAZ2B, BCAR3, BCL2L14, BDP1, BEST3, BFSP2, BICRAL, BIN2, BLZF1, BPI, BRF2, BRINP3, BSN, BTBD16, BTNL9, C10orf71, C10orf90, C17orf75, C1QTNF1, C1QTNF6, C1orf141, C1orf185, C2CD3, C4orf33, C5, C6, C6orf58, C6orf89, C7, C8B, C8orf34, C8orf74, C9orf152, CACNA1F, CACNA1I, CACTIN, CALHM2, CALHM6, CAMSAP1, CAP2, CAPN10, CAPN15, CAPRIN2, CARD10, CATSPER4, CAV1, CBLN3, CCBE1, CCDC141, CCDC146, CCDC157, CCDC178, CCDC183, CCDC27, CCDC30, CCDC38, CCDC40, CCDC71, CCDC73, CCDC78, CCDC82, CCDC83, CCDC91, CCK, CCPG1, CCR4, CCR7, CCRL2, CD101, CD163, CD180, CD2, CD2AP, CD44, CD82, CD86, CD93, CDC123, CDC14A, CDC25A, CDC45, CDCA5, CDCP1, CDH10, CDH3, CDK13, CDK5RAP2, CDKL5, CEND1, CENPC, CENPE, CENPK, CENPN, CENPQ, CEP128, CEP250, CEP85, CFAP119, CFAP251, CFAP43, CFAP69, CFP, CHAF1A, CHAF1B, CHCHD2, CHCT1, CHGB, CHST12, CHURC1, CIART, CIC, CIP2A, CKMT2, CLCC1, CLEC1B, CLEC4E, CLEC4F, CLHC1, CLIP1, CMKLR1, CNOT12, CNPY4, CNTNAP4, CNTRL, COG1, COG5, COL12A1, COL13A1, COL14A1, COL17A1, COL1A2, COL22A1, COL25A1, COL4A2, COL4A5, COL6A6, COMTD1, COQ8A, CP, CPA1, CPA5, CPAP, CPD, CPED1, CPS1, CPT1A, CPT1C, CPVL, CPXM1, CRCP, CRISPLD1, CRPPA, CRYBG1, CRYBG2, CSN2, CTC1, CTCFL, CTNS, CTSH, CTSW, CTTN, CTTNBP2NL, CTU2, CX3CR1, CXCL16, CYP17A1, CYP4V2, CYTIP, DAW1, DBF4, DBH, DCBLD2, DCHS1, DCHS2, DCLK3, DCLRE1A, DCLRE1B, DCT, DDIAS, DDX24, DENND1A, DENND1C, DEPDC1, DEPP1, DHTKD1, DHX29, DHX37, DIS3L, DLEC1, DMRTB1, DNAH8, DNAI7, DPH7, DRC9, DSC2, DTX2, DUSP8, DYNC2I2, E2F1, E2F7, E4F1, EARS2, EBPL, EFNA1, EGFR, EHBP1L1, EHF, EIF2B3, EIF4G3, ELAC2, ELAPOR1, ELMOD3, ELP6, ENPP5, ENTREP1, EPB41L2, EPB41L5, EPB42, EPG5, EPGN, ERAP1, ERCC6L, ERGIC2, ERI2, ERP27, ESYT1, ETAA1, EVC, EVC2, EVPL, EXO1, EYA2, F13A1, F5, F9, FAM120B, FAM124A, FAM151A, FAM161A, FAM193A, FAM216B, FAM81B, FANCA, FANCC, FBF1, FBLN5, FBXO38, FBXO47, FBXO5, FBXO6, FCHO1, FGD5, FGD6, FGG, FHL5, FHOD1, FKBP15, FKBP7, FLII, FLT1, FLYWCH1, FMO2, FN3K, FNBP4, FNDC7, FNIP1, FNIP2, FRAS1, FREM1, FREM2, FRMD4A, FRMPD1, FRYL, FSIP1, FTSJ3, FYCO1, G2E3, GABBR1, GABRQ, GADD45G, GAL, GALNT3, GANC, GARNL3, GAS2L3, GAS6, GBGT1, GCC1, GCC2, GCLM, GCM2, GEN1, GFM2, GIGYF2, GINS4, GIT1, GLB1L, GLDN, GLE1, GLTPD2, GMNC, GOLGA5, GOLGB1, GOLM1, GOT1, GPA33, GPAT2, GPATCH11, GPC1, GPNMB, GPR107, GPR149, GPR156, GPR55, GPR84, GPRIN3, GRB7, GSTCD, GTPBP10, GUCY2C, GZMK, H6PD, HDAC4, HEATR3, HEBP2, HECW1, HELB, HENMT1, HEXIM2, HFE, HFM1, HIVEP3, HKDC1, HLCS, HMGXB4, HNMT, HOMER3, HORMAD2, HPS3, HROB, HSDL2, HSPG2, HTATSF1, HTR3B, HUWE1, HVCN1, IARS1, ICAM2, ICE1, IER2, IFNG, IFT57, IGDCC4, IGF2R, IGFALS, IGHMBP2, IGSF6, IHO1, IL17RC, IL17RD, IL18R1, IL33, IL7R, ILK, INHBC, INTU, INVS, IPO4, IRAK1, ITFG1, ITFG2, ITGB7, IYD, JADE1, JADE3, JCAD, JUNB, KANK2, KANK3, KAT2B, KATNIP, KCNA6, KCNE2, KCNMA1, KCNU1, KDM4C, KIAA0319L, KIAA0586, KIAA0753, KIAA1328, KIAA1614, KIAA1671, KIAA1755, KIF17, KIF5A, KIFC2, KIRREL2, KLC4, KLF11, KLHDC9, KMT2C, KNDC1, KRT84, LAD1, LAG3, LAMA1, LAMA2, LAMA3, LAMA4, LAMC3, LARP1B, LARS1, LBP, LCA5, LCT, LDB3, LDLR, LEMD3, LENG8, LEP, LEPR, LIFR, LIPK, LMNA, LMTK2, LRAT, LRBA, LRFN2, LRFN4, LRGUK, LRIF1, LRRC15, LRRC63, LRRC69, LRRCC1, LRRIQ4, LRRK1, LRRK2, LRSAM1, LVRN, LYAR, LYPD3, LYPD4, LYSMD2, LYST, LZTS2, M1AP, MAGI3, MAMDC2, MAN2C1, MANSC4, MAP1A, MAP1B, MAP3K20, MAP3K4, MAP3K5, MAP4K3, MAP7D2, MARCHF10, MAST4, MASTL, MATN4, MBD6, MBOAT1, MCM10, MCM3AP, MCM9, MCOLN3, MDC1, ME2, MEFV, MEI1, MELTF, MEP1A, METTL22, METTL25B, MIA3, MICAL1, MILR1, MIS18BP1, MLH1, MMP8, MORN1, MOV10, MOV10L1, MPHOSPH9, MPND, MRE11, MROH2B, MRPS26, MSANTD1, MST1, MTHFD1, MUC13, MUC15, MVD, MYBPC1, MYBPH, MYL7, MYO10, MYO18B, MYO5C, MYOC, MYOF, NAGPA, NCAPD2, NCAPD3, NCAPG, NCAPH, NCF1, NCKAP5, NCOA4, NDUFA10, NDUFAF2, NDUFB2, NEDD9, NEIL1, NEK2, NEK4, NEO1, NET1, NEU1, NFKBIL1, NID2, NISCH, NKX6-1, NLRC5, NLRP3, NLRP5, NOBOX, NOTCH3, NOTCH4, NOXO1, NPAS3, NPHP4, NR0B2, NR3C1, NRDE2, NSMCE4A, NSUN5, NTF4, NUP133, NUP160, NUP42, NUTM1, OBSL1, OCA2, OGFR, OMA1, ORC2, ORC6, OSBPL2, OTUB2, OTUD4, OTUD7B, OXR1, OXTR, P2RX1, P2RY14, PADI2, PALD1, PAPLN, PAPPA, PAPPA2, PARPBP, PASK, PATL1, PBXIP1, PCCA, PCGF5, PCNX3, PCOLCE, PDCD11, PDCL2, PDCL3, PDE4DIP, PDGFRB, PDGFRL, PDIA5, PDLIM5, PDXDC1, PDZD2, PEMT, PEX1, PFAS, PGCKA1, PHACTR2, PHACTR4, PHLDB3, PHLPP2, PHRF1, PHYHD1, PIGR, PIH1D1, PIK3C2G, PITPNM2, PIWIL2, PKD1, PKHD1, PKHD1L1, PLA2G4F, PLAGL1, PLAU, PLB1, PLBD1, PLCD4, PLCH1, PLD2, PLEKHA5, PLEKHG1, PLEKHG5, PLEKHG6, PLIN4, PLOD2, PMFBP1, POLE, POLN, POLRMT, POP7, PPARA, PPIB, PPIC, PPIG, PPL, PPM1F, PPP1R16A, PPP1R3A, PPP6R2, PRAG1, PRDX4, PREP, PRF1, PRICKLE1, PRMT2IP, PRMT9, PRNP, PROP1, PROS1, PRRG1, PSD3, PSMB8, PTCD2, PTCD3, PTCH2, PTPA, PTPN12, PTPN23, PTPRB, PTPRZ1, PXMP4, QPCTL, RAB3GAP2, RAB42, RADX, RAG1, RANBP3L, RAPGEFL1, RASA1, RASSF5, RB1CC1, RBBP8, RBM15, RBM26, RBM33, RBM48, RCSD1, RECK, RELCH, REV3L, REXO1, REXO4, RFX7, RGS18, RHAG, RHOBTB1, RIF1, RIMBP2, RIMOC1, RINL, RNASE6, RNASEL, RNF111, RNF151, RNF17, RNF25, RNF32, RORC, ROS1, RPA3, RPAP1, RPGRIP1L, RPS6KC1, RPUSD4, RREB1, RRP8, RS1, RTBDN, RTN2, RTN3, RTN4RL2, RTTN, RUBCNL, SACK1B, SACK1G, SAP130, SAP25, SAP30BP, SASS6, SAXO1, SCARB2, SCGB3A2, SCN10A, SCN11A, SCN4A, SCP2, SCYL3, SDC1, SDC2, SDK1, SDR16C5, SEC14L1, SEC16A, SEC31B, SECISBP2, SEMA4B, SEMA6C, SEMA7A, SENP5, SERPINF2, SETD2, SETDB1, SETDB2, SETX, SFMBT2, SFR1, SFTPB, SGSM2, SH3TC1, SHANK2, SHROOM1, SHROOM3, SI, SIAE, SIGLEC15, SIMC1, SIPA1L2, SIRT3, SIT1, SLC15A1, SLC17A1, SLC19A1, SLC22A7, SLC25A21, SLC27A2, SLC27A6, SLC36A1, SLC37A2, SLC39A5, SLC41A2, SLC44A2, SLC46A2, SLC51A, SLC5A1, SLC5A2, SLC5A6, SLC60A1, SLC66A2, SLC68A1, SLC6A19, SLC9A2, SLC9A9, SLC9C1, SLF2, SLIT1, SLX4, SMCO3, SMYD1, SNAPC2, SNAPC4, SNRK, SNTG1, SOAT1, SOX13, SOX30, SPACA1, SPAG5, SPATA25, SPATA2L, SPATC1, SPHKAP, SPINDOC, SPNS3, SPTA1, SPTB, SPZ1, SQSTM1, SRBD1, SRD5A1, SRPRA, SRRT, SSH1, SSPN, STAG3, STAP2, STAU1, STIL, STIM2, STK16, STOX1, STRA8, STX17, SUMF2, SVEP1, SWT1, SYCE1, SYCP1, SYCP2, SYDE1, SYDE2, SYNE4, SYNJ2, SYNJ2BP, SYNPO, SYT14, SYT16, SZT2, TACC3, TASOR, TBC1D30, TBC1D31, TBCD, TBCE, TBL2, TBX10, TBXAS1, TCAIM, TCTN1, TDRD1, TDRD6, TDRD7, TDRD9, TDRP, TEP1, TERF1, TET2, TEX11, TEX14, TG, TGM3, THAP4, THBS2, THEMIS2, THSD7A, THTPA, TICRR, TIFA, TIMD4, TIMELESS, TIPARP, TLR2, TLR6, TLR7, TM7SF2, TMA16, TMC5, TMEM120A, TMEM132A, TMEM222, TMEM266, TMEM270, TMEM38A, TMEM45B, TMEM72, TMEM81, TMEM94, TMPRSS7, TMTC2, TMTC3, TMTC4, TNFAIP2, TNFAIP3, TNIP2, TNRC6C, TNS4, TOM1L2, TONSL, TOPAZ1, TOPBP1, TOR3A, TP53BP1, TP53INP2, TPCN1, TPMT, TPX2, TRAF5, TRAIP, TRANK1, TRAPPC11, TRIM25, TRIM28, TRIM32, TRPM6, TRPV6, TSHR, TSHZ1, TSPAN1, TSPO, TSPOAP1, TSR3, TTC21B, TTC23, TTC3, TTF2, TTLL7, TULP4, UBAC2, UBE2J2, UBE2T, UFSP2, UMODL1, UMPS, UNC13C, UNC45A, UNC93B1, UPK3A, UQCC1, UQCRC1, UQCRQ, URB1, USHBP1, USP11, USP2, USP35, USP42, USP43, USP44, USP45, USP54, USPL1, UTP20, VCAN, VGF, VIL1, VMA12, VPS39, VPS8, VRK3, VWA7, WDFY4, WDR27, WDR62, WDR7, WDR90, WDR97, WFDC2, WNK2, WNK3, WNK4, WRAP53, XDH, XKR4, XKR9, XPC, XYLT2, ZBBX, ZBTB24, ZBTB49, ZC3H14, ZC3HAV1L, ZFAND4, ZFYVE16, ZFYVE26, ZMAT1, ZNF202, ZNF217, ZNF263, ZNF292, ZNF317, ZNF394, ZNF446, ZNF451, ZNF454, ZNF473, ZNF518A, ZNF526, ZNF541, ZNF592, ZNF593, ZNF598, ZNF638, ZNF691, ZNF692, ZNF76, ZNF786, ZNF804B, ZNHIT6, ZRANB3, ZSCAN20, ZSWIM2, ZSWIM3
Column: mmc10.xlsx-Table_S9-Unnamed_49

Genes (155): ABCA5, ACOD1, ADAM32, ADAMTS20, ADGRA2, ADPRHL1, AFP, AIPL1, AKAP9, ALDH3A2, AMHR2, AMTN, ANLN, ANO5, APOA5, ASH1L, ATP7A, BAIAP3, BMAL2, BUB1, CAMSAP3, CAPZB, CASP8AP2, CASR, CATSPERD, CCR8, CD109, CDH16, CFAP251, CHAT, CHST10, CLCC1, CLSTN2, COLEC12, CPM, CTTN, DDX49, DENND4C, DIPK1C, DLD, DMKN, DOCK10, DRAXIN, ELOVL5, ERBIN, ERMN, EXOC6B, F10, F2, FAM135A, FAM180A, FAT4, FBXO41, FGD6, FLNB, FRAS1, FREM1, FRY, GAS6, GDA, GOLGA5, GPC4, GPNMB, GPR119, GPR161, GPR39, HDAC6, HFM1, HNRNPUL1, HROB, IGF2R, IGSF8, IL7R, ITGA10, ITGA7, JPH3, KCNK5, KHK, KIF27, LACTBL1, LAMA1, LAT2, LCMT2, LGSN, LRGUK, LRRC34, LRRCC1, LTO1, MARK3, MASTL, MBOAT1, MLC1, MPND, NFATC1, NLRC5, NOP9, NOXO1, NRDE2, NUB1, NUCB2, NUTM1, P2RY6, PADI1, PAPPA2, PDCL2, PDE3B, PIGQ, PIWIL2, PKD1, PLCL2, PLXNC1, POLD1, PRDM10, PTGER4, PTPRN, PTX3, RANBP2, REPS2, RIT1, RNF20, RREB1, RTKN2, SCN10A, SEMA3D, SLC24A1, SLC28A1, SLC35E4, SLC7A1, SMC5, SNAP29, SNX31, STRA8, STX18, SYT11, TANK, TASOR, TDP2, TDRD9, TEKTL1, TET3, TMEM130, TMEM214, TMEM97, TNR, TSNAXIP1, UBE4A, WARS2, WAS, WHAMM, ZC3H14, ZC3H3, ZNF142, ZNF358, ZNF462, ZNHIT6
Column: mmc10.xlsx-Table_S9-Unnamed_51; mmc10.xlsx-Table_S9-Unnamed_52

Paper: PMC8980745 (part 14 of 35)
